Paper: PMC5747980
Source: Rummagene, which extracts columns of genes from supplementary tables. Genes are given as human symbols even where the study used another organism, and not in the table's order.

Column: v1.xml-Table_2-μg_m3; v1.xml-Table_3-TE_at_menarche
Genes (9): BRCA1 CCND2 CDKN2A FHIT GSTP1 RARB SCGB3A1 SFN SYK
